Paper: PMC11147883
Source: Rummagene, which extracts columns of genes from supplementary tables. Genes are given as human symbols even where the study used another organism, and not in the table's order.

Column: 404_2023_Article_7165.nxml-Table_2-Unnamed_6
Genes (9): CEP290, CHD7, FREM1, GREB1L, INVS, KANSL1, KMT2A, POGZ, TP63
